Gene lists read by software from the paper's tables and supplementary files (Rummagene). Names were converted to human gene symbols, whatever the organism studied; row order is not kept.

Genes (1820): AACS, AAK1, AARS1, ABAT, ABCB8, ABCD3, ABCG2, ABHD10, ABHD12, ABHD16A, ABHD6, ABI1, ABI2, ABLIM2, ABR, ABRACL, ACAA2, ACACA, ACAD8, ACAD9, ACADL, ACADSB, ACADVL, ACAP2, ACAP3, ACAT1, ACBD6, ACHE, ACLY, ACO1, ACO2, ACOT11, ACOT13, ACOT2, ACOT7, ACOT9, ACOX1, ACSBG1, ACSF2, ACSL1, ACSL6, ACTBL2, ACTG2, ACTN1, ACTN2, ACTN4, ACTR1A, ACTR2, ACTR3, ACTR3B, ACYP1, ACYP2, ADAM11, ADAM22, ADAM23, ADAP1, ADCY1, ADCY2, ADCY5, ADCY9, ADCYAP1R1, ADD1, ADD2, ADD3, ADGRB2, ADGRG1, ADGRL1, ADGRL3, ADH5, ADO, ADSS2, AFDN, AFG3L2, AGAP2, AGAP3, AGK, AGL, AGPAT1, AGPAT3, AGPAT4, AGPAT5, AHCY, AHCYL1, AHSA1, AIFM1, AIMP1, AK1, AK2, AK3, AK5, AKAP7, AKR1A1, AKR1B1, ALB, ALCAM, ALDH18A1, ALDH1A1, ALDH1B1, ALDH1L1, ALDH2, ALDH3A2, ALDH4A1, ALDH5A1, ALDH6A1, ALDH7A1, ALDH9A1, ALDOA, ALDOC, AMPH, ANK1, ANK2, ANK3, ANKS1B, ANXA11, ANXA5, ANXA6, ANXA7, AP1B1, AP1G1, AP1M1, AP1S1, AP2A1, AP2A2, AP2B1, AP2M1, AP2S1, AP3B2, AP3D1, AP3M1, AP3M2, APBA2, APBB1, APMAP, APOE, APOO, APPL1, AQP4, ARCN1, ARF6, ARFGAP1, ARFGEF3, ARFIP2, ARHGAP1, ARHGAP21, ARHGAP26, ARHGAP32, ARHGAP39, ARHGAP44, ARHGDIA, ARHGEF2, ARHGEF7, ARHGEF9, ARL15, ARL3, ARL6IP5, ARL8A, ARL8B, ARMC1, ARMC6, ARPC1A, ARPC2, ARPC3, ARPC4, ARPC5, ARPC5L, ARRB1, ASAP1, ASRGL1, ASTN1, ATAD1, ATAT1, ATCAY, ATG3, ATG4B, ATIC, ATL1, ATP1A1, ATP1A2, ATP1A3, ATP1B1, ATP1B2, ATP1B3, ATP2A2, ATP2B1, ATP2B2, ATP2B3, ATP2B4, ATP5F1A, ATP5F1B, ATP5F1C, ATP5F1D, ATP5ME, ATP5MF, ATP5MG, ATP5MJ, ATP5MK, ATP5PB, ATP5PF, ATP5PO, ATP6AP1, ATP6V0A1, ATP6V0C, ATP6V0D1, ATP6V1A, ATP6V1B2, ATP6V1C1, ATP6V1D, ATP6V1E1, ATP6V1F, ATP6V1G1, ATP6V1G2, ATP6V1H, ATP8A1, ATXN10, AUH, BAG6, BAIAP2, BASP1, BAX, BCAN, BCAS3, BCAT1, BCKDHA, BCR, BCS1L, BDH1, BECN1, BIN1, BLMH, BLTP3B, BLVRA, BLVRB, BMPR2, BOLA1, BOLA2, BPHL, BPNT1, BRAF, BRINP1, BRK1, BSG, BSN, BTBD17, BZW1, C1QBP, C2CD2L, CA2, CA4, CAB39, CACNA1B, CACNA1C, CACNA1E, CACNA2D1, CACNA2D3, CACNB1, CACNB4, CACNG8, CADM1, CADM2, CADM3, CADM4, CADPS, CADPS2, CALB1, CALB2, CALCOCO1, CALM1, CALR, CAMK1, CAMK1D, CAMK2A, CAMK2B, CAMK2D, CAMK2G, CAMK4, CAMKV, CAMSAP3, CAND1, CANX, CAP1, CAP2, CAPN2, CAPN5, CAPNS1, CAPRIN1, CAPZA1, CAPZA2, CAPZB, CASK, CASKIN1, CAT, CBR1, CBR3, CCDC177, CCNY, CCS, CCT2, CCT3, CCT4, CCT5, CCT6A, CCT7, CCT8, CD200, CD44, CD47, CD81, CDC37, CDC42, CDC42BPA, CDC42BPB, CDC42EP4, CDH10, CDH13, CDH2, CDIPT, CDK14, CDK5, CELF2, CEP170, CFL1, CHCHD3, CHCHD6, CHL1, CHMP2A, CHMP6, CHP1, CHRM1, CISD1, CKAP4, CKAP5, CKB, CLASP1, CLASP2, CLIP1, CLIP2, CLPP, CLTA, CLTC, CLU, CLYBL, CMPK1, CMPK2, CMTM5, CNDP2, CNIH4, CNKSR2, CNN3, CNNM1, CNOT1, CNOT12, CNP, CNRIP1, CNTN1, CNTN2, CNTNAP1, CNTNAP2, COASY, COMMD3, COMMD5, COPS2, COPS3, COPS4, COPS5, COPS6, COPS7A, COQ8A, CORO1A, CORO1B, CORO1C, CORO2A, CORO2B, COTL1, COX4I1, COX5A, COX5B, COX6A1, COX6C, COX7A2, COX7A2L, COXFA4, CPE, CPLX1, CPNE1, CPNE4, CPNE5, CPNE6, CPNE7, CPOX, CPT1C, CRAT, CRK, CRKL, CRMP1, CRNKL1, CRYM, CRYZL1, CS, CSE1L, CSNK1A1, CSNK2A1, CSNK2A2, CSNK2B, CSPG4, CSPG5, CSRP1, CST3, CTBP1, CTNNA1, CTNNA2, CTNNB1, CTNND1, CTNND2, CTSD, CTTN, CTTNBP2, CUL1, CUL2, CUL3, CUL5, CX3CL1, CXADR, CYB5A, CYB5R1, CYB5R3, CYC1, CYFIP1, CYFIP2, CYP46A1, CYRIB, CYSTM1, DAD1, DAGLA, DARS1, DBN1, DBNL, DBT, DCAKD, DCC, DCLK1, DCLK2, DCTN1, DCTN2, DCTN3, DCTN4, DCUN1D1, DDAH1, DDAH2, DDB1, DDOST, DDT, DDX1, DDX5, DDX6, DECR1, DGKB, DGKE, DGKG, DGKI, DGKZ, DGUOK, DHODH, DHRS7B, DIP2B, DIP2C, DIRAS1, DIRAS2, DLAT, DLD, DLG1, DLG2, DLG3, DLG4, DLGAP1, DLGAP2, DLGAP3, DLGAP4, DLST, DMTN, DMXL2, DNAJA1, DNAJA4, DNAJB11, DNAJC11, DNAJC13, DNAJC5, DNAJC6, DNM1, DNM1L, DNM3, DNPEP, DOCK4, DOCK9, DPP10, DPP6, DPY30, DPYSL2, DPYSL3, DPYSL4, DPYSL5, DRG1, DST, DSTN, DTD1, DTNA, DYNC1H1, DYNC1LI1, DYNC1LI2, DYNLRB1, ECHDC1, ECHS1, ECI1, EEA1, EEF1A1, EEF1A2, EEF1D, EEF1G, EEF2, EFHD2, EFR3B, EHD1, EHD3, EIF2S1, EIF2S2, EIF3C, EIF4A1, EIF4A2, EIF4E, EIF4G1, EIF4H, ELAVL1, ELAVL2, ELMO2, ELOB, ELP1, EMC1, EMC2, EML1, ENDOD1, ENO1, ENO2, ENOPH1, ENPP6, ENSA, ENTPD2, EPB41L2, EPB41L3, EPDR1, EPHA4, EPHA7, EPHB3, EPHX1, EPM2AIP1, EPN1, EPN2, EPRS1, EPS15, EPS15L1, EPS8, ERC1, ERC2, ERLIN2, ERMP1, ERP29, ESD, ETF1, ETFA, ETFB, ETFDH, ETHE1, EXOC1, EXOC2, EXOC3, EXOC4, EXOC6B, EXOC7, EXOC8, EXOG, EZR, F3, FAAH, FABP3, FABP5, FABP7, FAF2, FAM120A, FAM131B, FAM162A, FAM171A2, FARP1, FARSA, FARSB, FASN, FAU, FBXO2, FBXO41, FDXR, FECH, FERMT2, FH, FIS1, FKBP15, FKBP1A, FKBP1B, FKBP3, FLOT1, FLOT2, FMNL1, FN3KRP, FRY, FSCN1, FUNDC2, FXYD6, FXYD7, FYN, GAA, GABARAPL2, GABBR2, GABRA1, GABRA2, GABRA5, GABRB1, GABRB2, GABRB3, GABRG2, GAD1, GAD2, GAK, GANAB, GAP43, GAS7, GATD1, GCN1, GDA, GDAP1, GDAP1L1, GDE1, GDI1, GDI2, GDPD1, GET3, GFAP, GFM1, GGT7, GIPC1, GIT1, GJA1, GLG1, GLO1, GLOD4, GLRX, GLRX3, GLS, GLTP, GLUD1, GLUL, GMFB, GMPR, GMPS, GNA11, GNAI1, GNAI2, GNAO1, GNAQ, GNAS, GNAZ, GNB5, GNG13, GNG7, GNL1, GNPDA2, GOT1, GOT2, GPC1, GPD1, GPD1L, GPD2, GPHN, GPI, GPM6A, GPM6B, GPR158, GPR37, GPRIN1, GPS1, GPX1, GPX4, GRAMD1B, GRB2, GRHPR, GRIA1, GRIA2, GRIA3, GRIN1, GRIN2A, GRIN2B, GRIPAP1, GRK2, GRK6, GRM2, GRM3, GRM5, GRM7, GRPEL1, GSK3A, GSK3B, GSN, GSPT1, GSR, GSTA4, GSTM1, GSTM5, GSTO1, GSTP1, GUCY1B1, GYS1, H4C1, HACD2, HACD3, HADH, HADHA, HADHB, HARS1, HCCS, HCN1, HCN2, HDAC6, HDHD2, HEPACAM, HGS, HIBCH, HINT1, HINT2, HINT3, HIP1R, HK1, HMGB1, HMOX2, HNRNPA1, HNRNPA2B1, HNRNPAB, HNRNPC, HNRNPD, HNRNPK, HNRNPL, HNRNPR, HOMER1, HOMER2, HOMER3, HOOK3, HPCA, HPCAL1, HPCAL4, HPRT1, HRAS, HSBP1, HSD17B10, HSD17B11, HSD17B12, HSD17B4, HSD17B8, HSDL2, HSP90AA1, HSP90AB1, HSP90B1, HSPA12A, HSPA2, HSPA4, HSPA4L, HSPA5, HSPA8, HSPA9, HSPD1, HSPE1, HSPH1, HTRA2, HTT, HYCC2, HYOU1, IARS1, IARS2, ICAM5, IDE, IDH1, IDH2, IDH3A, IDH3B, IDH3G, IGSF21, IGSF8, IMMT, IMPA1, INA, INPP1, INPP4A, IPO5, IPO7, IQGAP2, IQSEC1, IQSEC2, IRGQ, ISLR2, ITFG1, ITGAV, ITGB1, ITM2C, ITPKA, ITPR1, ITSN1, IVD, JAGN1, KALRN, KARS1, KBTBD11, KCNA1, KCNA2, KCNA3, KCNA4, KCNAB2, KCND2, KCNIP4, KCNMA1, KCNQ2, KCTD12, KCTD16, KGD4, KIAA1671, KIF1A, KIF21A, KIF2A, KIF3A, KIF5B, KIF5C, KIFAP3, KIT, KLC1, KLC2, KPNA3, KPNB1, KRAS, KRT1, KRT10, KRT6A, KRT78, KRT79, L1CAM, LACTB, LAMP1, LAMP2, LAMTOR1, LAMTOR5, LANCL1, LANCL2, LAP3, LASP1, LCLAT1, LCMT1, LDHA, LDHB, LETM1, LETMD1, LGALSL, LGI1, LIN7C, LINGO1, LLGL1, LMAN1, LMAN2L, LNPEP, LONP1, LRFN1, LRP1, LRPAP1, LRPPRC, LRRC47, LRRC4B, LRRC57, LRRC59, LRRC7, LRRC73, LRRC8A, LRRTM1, LSAMP, LTA4H, LXN, LYPLA1, MACF1, MADD, MAG, MAGI2, MAL2, MANF, MAOA, MAP1A, MAP1B, MAP1LC3A, MAP1LC3B, MAP1S, MAP2, MAP2K1, MAP2K2, MAP2K4, MAP2K6, MAP4, MAP4K4, MAP6, MAPK1, MAPK10, MAPK3, MAPRE1, MAPRE2, MAPT, MARCKSL1, MARK2, MAT2A, MBOAT7, MBP, MCCC1, MCCC2, MCEE, MCU, MDH1, MDH2, ME1, ME3, MFF, MFN2, MFSD6, MGLL, MGST3, MICOS13, MICU3, MINK1, MLEC, MLST8, MNMIP1, MOG, MPC2, MPI, MPP2, MPP3, MPST, MRAS, MRPL12, MRPL18, MRPL4, MRPS22, MRPS27, MRPS30, MSRA, MT-ATP8, MT-CO2, MT-CYB, MT-ND1, MT-ND4, MT-ND5, MTCH1, MTCH2, MTCL3, MTDH, MTFP1, MTFR1L, MTHFD1, MTMR1, MTOR, MTX1, MYADM, MYH10, MYH9, MYL12B, MYL6, MYO18A, MYO5A, MYO6, NADK2, NAP1L1, NAP1L4, NAPA, NAPB, NAPG, NARS1, NAXD, NAXE, NBEA, NCALD, NCAM1, NCAM2, NCAN, NCDN, NCEH1, NCK2, NCKAP1, NCKIPSD, NCLN, NCS1, NCSTN, NDEL1, NDRG2, NDRG3, NDRG4, NDUFA1, NDUFA10, NDUFA11, NDUFA12, NDUFA13, NDUFA2, NDUFA3, NDUFA5, NDUFA6, NDUFA7, NDUFA8, NDUFA9, NDUFAF3, NDUFB10, NDUFB11, NDUFB3, NDUFB4, NDUFB5, NDUFB6, NDUFB8, NDUFB9, NDUFC2, NDUFS1, NDUFS2, NDUFS3, NDUFS4, NDUFS7, NDUFS8, NDUFV1, NDUFV2, NECAB2, NECAP1, NECTIN1, NEDD4L, NEFH, NEFL, NEFM, NEGR1, NELL2, NF1, NFASC, NFS1, NFU1, NHERF1, NIPSNAP1, NIPSNAP2, NIPSNAP3B, NLGN2, NLGN3, NLN, NMT1, NOMO1, NONO, NOS1, NPEPPS, NPTN, NPTX1, NRCAM, NRP1, NRXN1, NRXN3, NSF, NSFL1C, NT5DC3, NTM, NTRK2, NTRK3, NUCB1, NUDC, NUDT3, NUMBL, NWD2, OAT, OCIAD1, OCIAD2, OCRL, OGA, OGDH, OGDHL, OGT, OLA1, OLFM1, OMG, OPA1, OPCML, OSBPL1A, OSBPL6, OSBPL8, OTUB1, OTUD6B, OXCT1, OXR1, OXSR1, P4HB, PABPC1, PACS1, PACSIN1, PAFAH1B1, PAFAH1B2, PAICS, PAK1, PALM, PALM2AKAP2, PCBP1, PCBP2, PCCA, PCCB, PCDH1, PCDH9, PCK2, PCLO, PCMT1, PCSK1N, PCYOX1, PCYOX1L, PCYT2, PDAP1, PDCD5, PDCD6, PDCD6IP, PDE1A, PDE2A, PDE4D, PDHA1, PDHB, PDHX, PDIA3, PDIA4, PDIA6, PDK1, PDK2, PDK3, PDPR, PDXK, PDXP, PEA15, PEBP1, PEF1, PEPD, PEX11B, PEX14, PEX5, PEX5L, PFDN2, PFDN4, PFDN5, PFDN6, PFKL, PFKM, PFKP, PFN1, PFN2, PGAM1, PGAM2, PGAM5, PGBD5, PGD, PGK1, PGLS, PGM1, PGM2L1, PGP, PGRMC1, PGS1, PHB1, PHB2, PHGDH, PHYHIP, PHYHIPL, PI4KA, PICALM, PICK1, PIGK, PIK3R4, PIN1, PIP4K2A, PIP4K2B, PIP4K2C, PIP5K1C, PITPNA, PITPNM1, PITRM1, PKM, PKP2, PKP4, PLAA, PLCB1, PLCD1, PLCH2, PLCL2, PLCXD3, PLD3, PLEC, PLGRKT, PLP1, PLPP3, PLPPR4, PLS3, PLXNA1, PLXNA2, PLXNA4, PLXNB1, PLXNB2, PMM1, PMPCA, POR, PPA2, PPFIA2, PPFIA3, PPIA, PPIB, PPID, PPIL1, PPM1F, PPM1H, PPME1, PPP1CA, PPP1CB, PPP1R11, PPP1R1A, PPP1R21, PPP1R7, PPP1R9A, PPP1R9B, PPP2R1A, PPP2R2A, PPP2R5A, PPP2R5C, PPP2R5D, PPP2R5E, PPP3CA, PPP3CB, PPP3R1, PPP6R3, PRAF2, PRDX1, PRDX2, PRDX3, PRDX5, PRDX6, PREP, PREPL, PRKACA, PRKACB, PRKAG2, PRKAR1A, PRKAR1B, PRKAR2A, PRKAR2B, PRKCB, PRKCE, PRKCG, PRKCSH, PRMT5, PRPSAP1, PRRT1, PRUNE1, PRXL2A, PRXL2B, PSAP, PSAT1, PSD, PSD3, PSMA1, PSMA2, PSMA3, PSMA4, PSMA6, PSMA7, PSMB1, PSMB2, PSMB3, PSMB4, PSMB5, PSMB6, PSMC1, PSMC2, PSMC3, PSMC4, PSMC5, PSMC6, PSMD1, PSMD11, PSMD12, PSMD13, PSMD2, PSMD3, PSMD6, PSMD7, PSMD9, PSME1, PTGES2, PTK2, PTK2B, PTP4A1, PTPA, PTPN11, PTPN23, PTPN9, PTPRA, PTPRD, PTPRE, PTPRJ, PTPRN, PTPRN2, PTPRS, PTPRZ1, PTRH2, PURA, PURG, PYCR2, PYGB, PYGM, QDPR, RAB10, RAB11B, RAB11FIP2, RAB12, RAB14, RAB18, RAB1B, RAB21, RAB22A, RAB23, RAB2A, RAB2B, RAB31, RAB33A, RAB33B, RAB3A, RAB3B, RAB3C, RAB4B, RAB5A, RAB5B, RAB5C, RAB6A, RAB6B, RAB7A, RABEP1, RABGAP1L, RABGEF1, RABGGTA, RAC1, RAC3, RACK1, RAD23B, RALA, RAN, RANBP1, RAP1A, RAP1B, RAP1GAP, RAP1GAP2, RAP1GDS1, RAP2A, RAP2B, RAP2C, RAPGEF2, RAPGEF4, RASA1, RASAL1, RASGRF1, RDH11, RDH13, RDX, REEP5, RFTN2, RGS6, RGS7, RGS7BP, RHEB, RHOG, RHOT2, RIC8A, RIDA, RIMBP2, RIMS1, RMDN1, RMDN3, RMND1, RNF14, RNH1, RNPEP, ROBO2, ROCK2, ROGDI, RPH3A, RPL12, RPL13, RPL13A, RPL14, RPL17, RPL18, RPL22, RPL23, RPL23A, RPL24, RPL26, RPL27, RPL27A, RPL35A, RPL36, RPL4, RPL5, RPL7, RPL7A, RPL8, RPLP0, RPLP2, RPN1, RPN2, RPS10, RPS11, RPS13, RPS14, RPS15A, RPS16, RPS19, RPS2, RPS20, RPS21, RPS23, RPS25, RPS28, RPS3, RPS6, RPS8, RPS9, RPSA, RPTOR, RRAS2, RTCB, RTN1, RTN3, RTN4, RUFY3, RUNDC3A, RUVBL1, RUVBL2, RYR2, S100A13, S100B, S1PR1, SACM1L, SAMM50, SARM1, SARS2, SBF1, SCAI, SCAMP1, SCAMP3, SCAMP4, SCAMP5, SCCPDH, SCFD1, SCG2, SCN1B, SCN2A, SCN2B, SCRN1, SCYL2, SDC3, SDHA, SDHB, SDHC, SEC22B, SEC23A, SEC24C, SERBP1, SESTD1, SFPQ, SFXN1, SFXN3, SFXN5, SGIP1, SGTA, SH3BGRL, SH3BGRL3, SH3GL1, SH3GL2, SH3GLB1, SH3GLB2, SHANK1, SHANK2, SHANK3, SHISA4, SHISA6, SHISA7, SIRPA, SIRT2, SKP1, SLC12A2, SLC12A5, SLC12A6, SLC16A1, SLC17A7, SLC1A2, SLC1A3, SLC1A4, SLC25A1, SLC25A11, SLC25A12, SLC25A18, SLC25A22, SLC25A23, SLC25A27, SLC25A3, SLC25A4, SLC25A44, SLC25A46, SLC25A5, SLC25A51, SLC27A4, SLC2A1, SLC2A13, SLC2A3, SLC30A1, SLC30A3, SLC32A1, SLC38A3, SLC39A10, SLC39A12, SLC3A2, SLC44A2, SLC4A10, SLC4A4, SLC4A7, SLC6A1, SLC6A11, SLC6A17, SLC6A7, SLC7A14, SLC7A5, SLC8A1, SLC8A2, SLC9A6, SLK, SMAP1, SMAP2, SMPD3, SNAP25, SNAP29, SNAP47, SNAP91, SNCA, SNCB, SND1, SNPH, SNTA1, SNX1, SNX2, SNX27, SNX3, SNX30, SNX4, SNX6, SNX7, SOD1, SOD2, SORCS2, SORL1, SORT1, SPAG9, SPCS1, SPEN, SPR, SPRYD7, SPTAN1, SPTB, SPTBN1, SPTBN2, SPTBN4, SRC, SRCIN1, SRGAP2, SRGAP3, SRM, SRR, SSR1, SSR3, SSR4, ST13, STAM, STIM1, STIP1, STK24, STMN1, STOML2, STRAP, STRN, STRN3, STRN4, STT3A, STT3B, STUB1, STX12, STX1A, STX1B, STX6, STXBP1, STXBP5, STXBP5L, SUB1, SUCLA2, SUCLG1, SUGT1, SULT4A1, SUPV3L1, SV2A, SV2B, SYAP1, SYN1, SYN2, SYN3, SYNCRIP, SYNE1, SYNGAP1, SYNGR1, SYNGR3, SYNJ1, SYNPO, SYNPR, SYNRG, SYP, SYT1, SYT12, SYT2, SYT3, SYT5, SYT7, TAGLN3, TAMM41, TAOK1, TAOK2, TARDBP, TARS1, TBC1D10B, TCP1, TECPR1, TECR, TENM2, TFG, TFRC, THEM4, THOP1, THY1, TIMCC, TIMM13, TIMM22, TIMM44, TIMM50, TIMM8B, TIMM9, TIMMDC1, TIPRL, TJP1, TKT, TLN1, TLN2, TM9SF2, TMED10, TMED9, TMEM11, TMEM126A, TMEM132A, TMEM178B, TMEM258, TMEM33, TMEM35A, TMEM65, TMOD2, TMX1, TMX2, TMX4, TNC, TNIK, TNPO2, TNR, TOLLIP, TOM1L2, TOMM20, TOMM22, TOMM34, TOMM40, TOMM40L, TOMM70, TPD52, TPD52L2, TPI1, TPM1, TPM3, TPP2, TPPP, TPT1, TRAP1, TRAPPC1, TRAPPC3, TRHDE, TRIM2, TRIM3, TRIM32, TRIM9, TRIO, TRPV2, TSG101, TSN, TSPAN18, TSPAN7, TSPAN9, TST, TTC1, TTC7B, TTC9, TTYH1, TUBA1A, TUBA4A, TUBB, TUBB2A, TUBB2B, TUBB3, TUBB4A, TUBB4B, TWF1, TWF2, TXN, TXNDC12, TXNDC5, TXNL1, TXNRD1, TXNRD2, UBA1, UBA3, UBE2K, UBE2L3, UBE2N, UBE2O, UBE2V2, UBQLN1, UBQLN2, UBR4, UCHL1, UCHL3, UGGT1, UGP2, UNC13A, UQCR10, UQCR11, UQCRB, UQCRC1, UQCRC2, UQCRFS1, UQCRQ, USO1, USP14, USP5, USP7, USP9X, VAC14, VAMP1, VAMP2, VAMP4, VAPA, VAPB, VARS1, VAT1, VCAN, VCL, VCP, VDAC1, VDAC2, VDAC3, VGF, VIM, VIPAS39, VPS13A, VPS13C, VPS16, VPS26A, VPS26B, VPS28, VPS29, VPS35, VPS45, VPS51, VPS52, VPS53, VSNL1, VTA1, VTI1A, VTI1B, WARS1, WASF1, WASL, WBP2, WDR1, WDR20, WDR37, WDR47, WDR48, WDR7, WDR77, WFS1, WIPF3, WIPI2, WNK2, XKR4, XPNPEP1, XPO1, YARS1, YIF1B, YKT6, YWHAB, YWHAE, YWHAG, YWHAH, YWHAQ, YWHAZ, ZER1, ZYX
Column: 41467_2022_30979_MOESM3_ESM.xlsx-proteomics-Supplementary_Table_1_Fmr1-_y_proteomics
Caption: identify proteomic changes, we isolated hippocampal slices from 5 pairs of littermate WT and Fmr**1**  Supplementary Data 1

Paper: PMC9187743
